Gene lists read by software from the paper's tables and supplementary files (Rummagene). Names were converted to human gene symbols, whatever the organism studied; row order is not kept.

Genes (6): C6 C5 C3 C2 C4A C7
Column: MBO3-6-na.nxml--Kit_ID
Caption: amount and quality of the obtained DNA was established and is presented in Table **1**  The quantity and quality of the extracted DNAC1C2C3C4C5C6C7C8

Paper: PMC5552907
